Paper: PMC7567086
Gene lists read by software from the paper's tables and supplementary files (Rummagene). Names were converted to human gene symbols, whatever the organism studied; row order is not kept.

Column: 41598_2020_74499_MOESM1_ESM.xlsx-table_S4-Table_S4_The_ratio_of_each_TF_bound_to_Group_I_tDNAs
Caption: tDNA cluster in ALOXE3 encodes tRNA-Lys-TTT-3-5, tRNA-Gln-CTG-1-5, tRNA-Leu-TAG-1-1 and tRNA-Arg-TCT-2-1 (Table 1 and Table **S1**)  Supplementary file 1
Genes (150): PHF8, FOSL2, ATF1, TAF1, RELA, RXRA, BCL11A, EP300, GTF2F1, EBF1, SP4, MXI1, CTCFL, STAT2, GTF3C2, MAX, TCF12, SUPT20H, NR2F2, CBX3, TAL1, TFAP2A, HSF1, BRF1, SMARCC2, JUNB, CTBP2, SAP30, PRDM1, MYC, ATF2, CHD2, ATF3, RFX5, HMGN3, JUND, GATA1, STAT1, RUNX3, ELK4, ZBTB33, MAFK, ZKSCAN1, CEBPB, NFYA, STAT5A, ELF1, FOXA1, EZH2, HDAC2, TAF7, SRF, MAFF, ELK1, POLR3G, NR3C1, BDP1, CCNT2, POLR3A, ESRRA, POU2F2, HNF4A, GATA2, NFE2, MBD4, FOS, SP2, TFAP2C, REST, BRCA1, ZEB1, HNF4G, MYBL2, MAZ, USF2, E2F4, ZNF143, HDAC6, TCF7L2, HDAC8, SMARCC1, CEBPD, PML, SIX5, BATF, SIN3A, NANOG, IKZF1, FOSL1, FOXA2, NRF1, BCL3, USF1, PBX3, THAP1, KDM5B, SPI1, TBL1XR1, RBBP5, MEF2A, RCOR1, ETS1, CREB1, TCF3, EGR1, TBP, PPARGC1A, ZNF274, E2F6, YY1, POU5F1, SIRT6, RAD21, HDAC1, ZBTB7A, JUN, BACH1, UBTF, FOXM1, IRF4, SMARCB1, ARID3A, BHLHE40, IRF3, TF, MEF2C, ZNF263, BRF2, CTCF, GABPA, TRIM28, SMARCA4, GTF2B, STAT3, TEAD4, WRNIP1, CHD1, SREBF1, IRF1, POLR2A, SMC3, BCLAF1, NFIC, PAX5, E2F1, MTA3, SP1, NFATC1, SETDB1, NFYB

Column: 41598_2020_Article_74499.nxml--TF
Caption: frequency of particular TFs bound to Group 1 tDNAs in each cell line (Table **2**)  TFs bound to the Group 1 tDNAs in cell line K562IRF1TRIM28YY1CEBPBJUNCHD2CBX3RBBP5BHLHE40ELF1STAT1KDM5BARID3AZNF143BCLAF1MXI1UBTFCTCF
Genes (19): TBL1XR1, EP300, MAX, RCOR1, RFX5, JUND, TEAD4, GTF3C1, ATF3, MYC, MAZ, BRF1, POLR2A, ETS1, BDP1, POLR3G, THAP1, TBP, POLR3A

Column: 41598_2020_Article_74499.nxml--TF_1
Genes (18): RBBP5, STAT1, ZNF143, JUN, CTCF, BCLAF1, MXI1, TRIM28, KDM5B, BHLHE40, ELF1, YY1, IRF1, CBX3, CEBPB, ARID3A, UBTF, CHD2
